Paper: PMC8964691 (part 1 of 3)
Source: Rummagene, which extracts columns of genes from supplementary tables. Genes are given as human symbols even where the study used another organism, and not in the table's order.

Column: 41398_2022_1898_MOESM5_ESM.xlsx-VPA-induced_cell_type_DEGs-Unnamed_1
Caption: scRNA-seq. A total of 3199 and 7620 cells were sequenced in the VPA-exposed (U1-VPA, 10**4**)  Supplementary Table 4
Genes (456): SDC2 SOCS4 KLHL35 DUT IFIH1 WSB1 H2AC14 TPD52 FBXO2 XRCC2 PMEL HSPH1 MCM3 NRP2 P2RX3 MIS18BP1 PTPRG GCH1 NEUROD4 CPE IFIT3 PTAR1 JUN RTN1 TAL2 LGI2 PAX3 AKAP12 IFITM1 TUBA1A COL3A1 MLLT11 VCAN GFPT1 DMRT3 IFI6 HSPA1B ABCA1 TUBA1C CLGN CCDC80 SNTG1 DLK1 DUSP8 POU3F3 GNG3 TFAP2A DDIT3 BUB1 GALP PARP16 KIF11 AKAP14 AMER2 WNT1 EIF4EBP1 FBXO5 ATOH1 MYT1L PHLDA3 ANKRD37 ENC1 NR3C1 ISL1 PLS3 APOL6 ANGPT2 PBK EPHA5 PRKAR2B TCEAL7 DDX60L CRYAB P4HA1 INTU NXN CRYBG3 RBMS3 GRID2 SAT1 PDE1C PKDCC BMP5 UNCX NFATC4 C14orf132 CKS1B DNAJC3 SHTN1 BEX2 SCG2 IFIT2 IFITM2 OSER1 MYC ZFHX4 JAG1 TRIM59 IGFBP5 GPRIN3 KNSTRN ATP1B1 CFAP90 NPPC PLP1 FBN2 CDH6 CAVIN1 SFRP4 ARHGAP18 STK17A MKNK2 IRF9 PRPH POU5F1 ENO2 PCDH7 NPC2 LYPD1 VASH2 DNASE1L2 SPARCL1 CXCR4 FOLR1 UBASH3B CCNB1 ITGB8 ADCYAP1 IFI44 SMOC1 PGM2L1 DCC ATAD5 NASP SLC3A2 PCLAF IFI44L H2AC11 ID4 HERC5 TGFBR3 NPSR1 FEZF2 ECT2 PATJ KIF9 NTRK1 NEUROD1 H4C3 KCNG1 TPM2 CDH8 HMGA2 HRK NRN1 ADAMTS6 DIRAS3 ACVR2A RRM2 POU3F4 COL6A1 NTRK2 CHAF1A ATP11C SLC5A3 DKK1 COL1A2 DST SH3BGR AURKA NSG2 LRRN4CL MAP1LC3B ARHGAP15 KLHL4 PCDH17 RARRES2 HMGB1 CKAP5 ERO1A HLA-A TMEM59L TSPAN7 SST TRIML2 CYB5D2 TMEM191C CAPG ASS1 DIAPH3 BLVRB SNCG LGALS3BP CENPW IGFBP6 ARL4A MT1F GRIA4 CKS2 CD248 PIF1 STAT1 CNR1 H2AX GADD45G SLC20A1 HIP1R SGO1 FEN1 GPM6A ARPP21 MTHFD2 STMN4 IFIT1 NUSAP1 PLK2 MEIS2 CALY POU4F1 FREM2 PCSK1 CAMK2N1 NFIA VENTX SIX1 CRISPLD1 STC1 APOC1 CCNB2 HMGCR THSD7A TIMP1 F3 DACH1 UCHL1 LRRTM3 FAM107A LMO1 CADM2 PTGDS SSTR2 CADPS CENPF ANXA1 MAP2 RALYL PLA2G2A PDPN TFPI EPB41 NR2F2 SPTY2D1 PRKG1 ELP6 HLA-C EPSTI1 DCX PTPRZ1 ONECUT1 LAMB1 FABP7 NUPR1 OLFML3 DDX60 CFAP144 NEUROG1 UBE2S GSTP1 MT2A LHX9 CITED2 CAVIN3 ZFYVE16 FTL HES6 TRPM3 TAGLN EZR CDKN2B THY1 COL25A1 COL4A2 RUNX1T1 PRSS56 SOD3 TCN2 TRMT112 KIF22 SPDL1 NKAIN4 PHLDA2 RPRML NCKAP5 PRNP HOXB2 SLC17A6 FILIP1L DLL3 CCER2 OLFM1 FGFBP3 OLIG3 RNASE1 NEK2 ATP6V1A CRLF1 SLC7A8 ATCAY EDNRB NCAPG ROPN1L S100B CACNA2D1 L1TD1 ZFP36L1 LMNA ITGA6 COL18A1 CNTN2 DDIT4 AFAP1 RUMY2 NMB CRABP1 BAALC TNFRSF12A PRC1 TENT5A GRIA1 NHLH2 PPP1R15A EBF2 CDCA8 TFAP2B ATF5 BBS9 HPGD DCLK1 CCL5 GPNMB PCDH9 LBR LUZP2 RGCC BTBD17 MGST1 H2AC20 TLX3 TMEM163 PPP1R3C AP4M1 CD47 TAC1 ASCL1 PALMD IFI27 KLF4 IFI16 C2CD4B KRT18 ARHGEF39 SYT4 TTN CDCA5 RND3 LIFR POU2F2 DHRS2 VRK1 PKIA HES5 CCN1 ST8SIA4 LGALS3 NHLH1 CALB1 RBP1 PON2 RGS5 NTM LAMC1 ECEL1 IFIT5 TAGLN3 CREG2 PTTG1 KCNK12 CCDC170 WNT7B SPRY2 TAC3 CDKN3 GCNT1 MAP1A PTX3 HAPLN1 HMGB3 SPATS2L ZC3HAV1 BMPR1B EPHA7 DPPA4 TTR MAML2 CYP1B1 IRS1 ZIC1 SPP1 GAP43 LIM2 ACKR3 INHBA FXYD7 ORC6 SMS SAMD9 CDC20 INSM1 NPB HEY1 GMNN MUSTN1 MX1 ACTL6B PCLO BUB1B DLGAP5 LRRTM2 TPX2 SLC16A3 PARP14 TMSB15A ELAVL4 MAPT SAR1A MEST FANCI CENPE NUF2 H1-5 FAT4 H2AC6 SESN2 SH3BGRL3 VCAM1 FANCD2 PCP4 EIF2AK2 OTX1 MKI67 SPARC CHST8 NRXN1 PRSS12 KCTD8 IER5L

Column: 41398_2022_1898_MOESM3_ESM.xlsx-Shared_VPA_DEGs-Gene_symbol
Caption: ASD risk in humans, we generated hFOs from two normal hiPSC lines (U1M, male; U**2**)  Supplementary Table 2
Genes (1086): IFITM2 GMDS NIM1K TACC1 TUBA4A LAMA4 ULBP3 NUMBL MCOLN1 VPS52 BCL7C FKBP5 CREB3L1 SEC11C GXYLT2 GRAMD1C SMIM10L2A TNS3 DCPS TP53I3 CHRM4 RAB29 HEBP1 BEND4 WASF3 CRTAP GCA AP1S3 INKA2 GTF2IRD2B TXNDC15 ABCA8 MAP2K6 EBAG9 ZNF487 CYP2U1 ADRB2 FGD6 GREM2 GRIK4 KCNC4 CADM1 SLC25A4 FAM81A SEC61A2 MCMDC2 SAP30L FNDC10 ACSL3 KLF15 GRIN3B MISP3 ENO4 PLCB4 IL16 RERG SLCO4C1 NQO2 ALDH16A1 EPOP RABEP2 CNTNAP5 PPAT SLC16A14 ZNF428 SYT7 PRRT1 SLC16A7 DAGLA PLOD3 PARP14 LRRK1 MISP NELL1 KITLG PHLDB3 SLC16A3 ADGRB2 PNPLA4 CHST14 MBLAC2 PACSIN1 NFS1 DPYD GHDC HCFC1R1 RHOBTB1 IFI30 KIAA0319 TAX1BP3 PLEKHG4 PPP1R14A SERPINH1 BEX5 EPS8L1 PFKP CENPQ TRIM65 RBM3 ACOT2 HLA-C HSPA2 AGL DNAAF1 AKAP1 GABRB2 ZNF33B PLEKHH2 ITPR2 LYSMD4 IGDCC4 PGAP3 CRACR2B GAMT CHD3 ZNF215 SOWAHC FBN1 CCDC88B AFAP1L1 C11orf87 GPRIN3 SLITRK4 PTPN21 WDR13 NFATC1 RFK GLB1L2 PLCXD2 SLC45A1 NFE2L3 CNP SLC7A1 IQSEC2 POGLUT3 ROPN1B C3orf52 TCAF2 DDX6 UNC93B1 CTPS2 HS6ST2 IDH2 PPARGC1B DENND2C CAMKV ENTPD1 SLC7A14 COL20A1 ERBB3 DHRS3 OLFML2A COL1A1 DRD2 SHISA6 SH3GL2 H4C16 DISC1 CNGA3 SLC8A2 TMEM176B SYT13 CEBPA NMNAT3 ZNF525 B3GNT8 PHYHIP PPFIA4 CYP2R1 CLPB C4orf33 PLP1 CEBPB RASGRP2 IL5RA GPR37 C1QL1 IGSF21 GFOD1 GALNT18 SCPEP1 LGI4 DNAH5 VSNL1 SGPP2 AHR SEPTIN4 LDB2 LYST ARHGAP18 RBM5 DNPH1 HDDC3 C4orf50 SCARA3 CYRIA SEMA6B SUSD1 HRH2 WDR72 HMOX1 SGSH ZNF710 SVIP SRXN1 TXNDC16 DTNBP1 ARSK CRB1 FOXO4 GPR139 GLYCTK MRAP2 ENOSF1 NRSN1 MPP1 ASMTL RBM43 CALCRL CCND1 GALNT14 COL4A1 TIAM1 STARD5 STUM TCF20 PPM1L IL17D SLC8B1 OTUD7A GABRD NKAIN3 ASPHD2 VWA5B2 STOM LIN7A GASK1B VPS41 TMCC3 TOX2 KCNK12 TP53I11 ZDHHC14 OGT CDC42EP2 MMP15 RASGRF1 SERTM1 KCNIP2 SNTG2 PARP10 CDIN1 NRGN L3MBTL4 MARCKSL1 SLC16A13 CFAP90 AP5S1 PLCL1 YBX2 PLCG2 SLC2A10 NRDE2 STAT4 CISD1 KCNH3 UNC119B PDK1 PYM1 AMY2B NETO1 LRP5 TMCC2 GABRG3 SYTL5 TDRD6 SPAG4 DCAF5 MARCKS PEPD DPP10 PABPC1L2B SUV39H1 MAU2 EPOR DCAF4 RPS6KA2 AJUBA LMOD1 CACNG7 C1orf52 SEMA3E NIPAL3 TBC1D2 ZNF771 GVQW3 MAPK15 ASPSCR1 CCDC80 ARHGAP45 TRIM22 ERBB2 FAM181A AGER DTX1 ATL3 CCNB3 KCNJ4 CAMK4 IKZF4 NRTN EIF2D KLHL8 PRR7 CYB5R4 PITPNM3 SLC7A3 PCP4L1 ODAD1 ABCG4 MYO6 KLHL4 SERF1B DXO WWOX CREG1 GJC2 ERN1 TPM4 SLCO4A1 RELCH CACNA1G SLC15A3 SLC48A1 NMRK1 ADCY6 BLVRA KLLN LRRC8B CDH12 MACROD2 TMEM205 CCM2L OGDHL TTC39B C11orf68 LRFN4 PLPP2 IL17RA TMEM108 CHRNA7 VPS13A FAM43B PRKAA2 NALCN GNG7 ST3GAL3 FAM110A PABPC1L2A MAP6D1 PACC1 DNAJC15 TRIP6 HABP4 B9D2 TFEB ARL6 CRYBG2 DTNB FAM219B B4GALNT1 MCL1 ANKRD18A DLX1 TP53 CDKN1A FCGRT PLS1 PLXNB3 CGN ADM2 HYI BCAS4 ADAMTS5 TMEM54 LAMB2 KANK3 NAALADL2 PTGES DACT3 RAB26 PLCD1 SAT2 KCNG1 CCDC69 DLGAP2 TSPAN33 GLRX RCC2 SLC30A1 MGAT5 MED24 ARMCX1 GNAZ LARP6 HS6ST3 UNC5A KCNC3 LGALS9 DNAH1 FLNA TMEM87A NPR2 KAT7 CRLF1 SLC2A3 RASGEF1B LRRC46 EDA SMIM8 DCBLD1 TMEM272 PRDM11 PIGH PROB1 CHRNA5 CYFIP1 KIF5C ELFN2 HSPA4L CD40 TLN1 CALN1 WDR25 H2AC6 TLCD3A CAVIN3 STXBP5L TGFB1 SGSM1 UPP1 PNMA2 SATB2 C15orf61 CAMK1G SPATA18 OLFML2B KCNK3 MCUR1 KDM4C KAT6B HLA-A ANKRD33B PLEKHG6 FBN3 RAB11FIP5 SNAP25 GPX3 DNAJC12 P3H3 SUCLG2 REEP6 GPER1 PAIP2B PLD1 COL8A2 FAM234B PHF21B IRF5 ZDHHC13 MPDU1 KCNH4 SLC39A11 AGAP2 GFPT2 DRC1 USP51 SLC4A11 MOXD1 DOCK6 MAP3K11 RNPEPL1 SEMA4C SPAG8 SLC35F2 RGS9 MPV17L THEMIS2 GADD45A PMF1 SCN4A SFMBT2 TMEM91 TPMT RTN4RL2 SYDE1 CDH22 GPRC5C B3GNT2 RAB39A COMT MMP14 RFESD ICAM5 GABBR1 RNASEL KAZN IFITM3 RASGEF1A CILP2 CDHR3 CLSTN2 PIGF COBL MFSD2A TGFBR3 COL16A1 RASSF7 FGFR4 STK36 SLC13A3 TMEM117 SLC6A17 MTFP1 F11R CETN3 ADAMTS15 BRI3BP KCNK5 TCERG1L COL4A2 PLCD3 TENM1 PRIMA1 TLR5 KCNA3 RGPD8 ZFP92 C5 TSPO ZNF555 FRRS1L GRIN2B FECH RASD2 FRMD4B GTF2I PPP1R13L WDR17 WSB1 CHRFAM7A GRHL1 AKR7A2 EML6 SLFN13 SUSD4 FADS2 EPC1 DUOX1 CCDC8 PPEF1 EGFLAM ALDH1A3 GFRA3 STX3 SPACA6 ADPRH EYA1 ATP10D TEX15 FAM124A MSANTD4 NDST4 EFR3A UPF3A STC1 LAMA2 SLC2A4 TP73 PKP4 EBF4 CARMIL1 NFAM1 SREK1 EGFL8 LONRF3 RIMKLA RGS9BP C11orf96 PSTPIP2 GOLGA6L7 ITPKB PRDM5 SLC46A3 ACSF2 PXK SCUBE1 NKD2 ZNF837 GDPD2 UFC1 GLCE VWA3A SCML1 NRG3 RGS16 CFAP126 HAPLN4 BRPF3 KHDRBS2 GPR3 LURAP1 DNAH9 NXPH3 ZNF85 FRMPD3 ELOVL2 ARSJ MACROD1 RADX ARHGAP12 SH3TC2 MYO5B CHRDL1 BRD9 DRC7 GPR176 MAOA FAM149A LRRC75B C1QTNF5 BMAL1 PIP4K2A NALF2 TEKT2 PLEKHA4 BTN3A1 SLC18A3 GPR158 MAST4 KAZALD1 PCSK1 EPHA8 ITGB3 CCNO KCP GRID1 HLF MKKS CLCN4 USE1 RHOJ C14orf180 RNF39 DEPDC7 PTPRN FSTL5 PDCL TIFA FAM241A PPIC GTF2IRD2 OSBPL3 SNTB1 GANAB HES1 CDC14B TBL2 CADM4 USH2A SDHAF3 HLA-B TEAD2 PPARGC1A SIRT4 DIPK1A TARBP1 SEMA3G ATP23 SEZ6L HPCA SUOX ARTN C19orf81 RHOF CAB39L KIF17 CNTRL HDAC1 NABP1 OGA SMYD3 PRKCG TMEM176A LMNB1 DDX3X SYN2 SSBP2 FBXO2 CHRAC1 BAHD1 GNL1 SCN1A UNC80 NAALAD2 FKBP9 SMARCA2 CYP46A1 LRAT HDGF ADAMTS4 JAKMIP1 SLC22A5 MATN2 ERO1B SLC7A5 BLVRB GABRB3 GMIP CAMKK1 PATZ1 PKD1L1 SYTL1 HGSNAT ELL2 MPC1 FRK ABCA1 PAK3 CLN8 CDYL2 CNNM2 ASPH ATP2A3 TDRD7 MICU1 ITM2A TMEM63C ITIH5 PCDH10 MPZ WFS1 MYOZ3 CGREF1 FBLN2 TRAPPC5 COL2A1 DNALI1 NXPE3 C17orf107 DRC8 PRR29 MAN1A1 ZNF518B RORB ZNF208 PLEKHH3 TRAM1L1 FOXN4 ZFYVE28 RRM2B PRKCB CNTNAP1 UNC5D AKR1B1 RCBTB2 SLC40A1 GUCY1B1 BMP8B RYR1 MPV17L2 CDH19 HOATZ CIRBP IPMK TMEM94 RFLNB MEST KCNT2 ELMOD1 ZNF784 LACTB TMEM266 ZNF385D INSYN1 FRRS1 FKBP7 LIG4 KIAA1755 KLHL5 RNPEP POC1B-GALNT4 AZIN2 C1orf198 SORL1 MARS2 DPF3 PARVA CRABP2 KCNJ3 CRHR1 BNIP3 KCNS3 MYH15 RELL2 MPP7 PPP4R4 NCAM2 SLC36A1 ABTB2 TPK1 CGAS ELF4 KCNH1 KHK MYO15B CDR2 H2AJ TMEM255B TRNP1 C1orf115 KCNJ9 AVEN KCNC1 CRIP1 PTPRU ALDOC ENKUR CNNM4 SUDS3 KBTBD8 PALD1 PWWP3B CMTM3 SAMD3 TMEM221 LANCL2 FOXJ1 ABCD2 YAP1 CHRD KEAP1 ABHD10 FRMD8 MARVELD1 ZFX LMBR1 SLC67A1 CCNL2 UGDH EFNA3 HPS1 SLC24A2 FKBP10 POMGNT2 CLDN10 PHF19 CRHR2 MELTF CCDC169 PBLD PIK3CD SH2D5 DLEC1 CUEDC1 DGAT2 LUZP2 TMEM231 GPR35 ENPP5 ZNF582 SIX5 DCUN1D5 KLK10 GTF3C6 ALK MEPCE MYH14 PPP1R3C EML2 EEF1A1 TCEAL5 LDAF1 AMOTL2 PADI2 GNG4 DDX39B JCAD STK32A EPHB4 ACBD7 USP28 SYT9 LPIN1 DLGAP3 LINC02798 CMTM8 HAP1 ETNK2 SHB PCDHGC3 CFAP45 PLEKHG5 CCDC152 SSTR2 HDAC7 SLC4A8 H1-0 B3GALT1 VIM BACC1 PGBD5 PLTP PGF MUC3A ALDH1B1 ESRRG CHML NPTX2 PDCD4 DDX5 EEF1AKMT4 CFAP65 NPTN RGS7BP CDK2AP1 PCNX2 GRIK5 SCARB1 JADE2 NCSTN SLC25A19 PRKAR1B SYPL2 BDNF SGF29 GNB1L ACOT13 NLRP1 CDHR2 TAP1 SH3BP2 SKIC2 RAB3IP PPP2R5A EML4 SYNPR H6PD ASH2L PITPNM1 ZMAT4 SPARC C22orf15 SNPH TRIM7 HYCC1 CEND1 STC2 PKP2 TMPRSS15 PER2 CUL7 TK2 CACNG8 ARHGAP24 SPICE1 PPP1R1A SHPK DIS3L ZMYND10 EPHX3 XYLT1 SERPINI1 ULK3 MTX1 EEFSEC RSPH1 SHFL HERC5 BMP5 CACNG5 ZNF774 DOC2A ARHGAP44 STK17B SCCPDH UMAD1 GSDME TDG NDUFAF4 ATP1A2 UBE2E2 TPPP3 FMNL1 TNFSF9 TMEM74 OR2H2 TRADD PRKCQ LLPH TMPRSS5 SLC29A4 CA13 PNPO LOXL4 NOD1 SLC35D4 RGS4 PLSCR3 SPATA20 MAGEL2 PRPF40B ATP8B3 WASHC3 TMEM102 ACTN4 NTPCR PNRC1 S100B PDK2 UNC13B HDIP1 ZCCHC2 L3MBTL2 EGLN3 THBS3 DDX17 CCDC144A TPM2 KLHL35 CAMK2G UBA7 HAPLN3 STX1A RCC1L CLDN6 DNAH12 SEMA3B CD82 PTPN3 NMT2 OBI1 ADCY5 COL5A3 TTLL3 ARID5A ALPL RAB3B KCNB1 PMP22 PRKRIP1 CEP15 TMEM255A MAN1B1 NCEH1 SYN1 NLRX1 EGFL7 RPP25 PHF10 CTSO ABHD15 TGFBR2 LTBP3 F2R ESYT3 NRBP2 CAD YPEL4 OTULINL STARD13 PPP1R16B TJP3 CDH7 NAPG MYD88 GRK3 C12orf75 MINDY1 CHST9 SCG2 SYT1 SLC10A4 ZBTB7B NFKB1 ARL15

Column: 41398_2022_1898_MOESM3_ESM.xlsx-Shared_VPA_DEGs-ASD_organoid_DEGs_day_31_Mariani_et_al_Cell_2015
Caption: ASD risk in humans, we generated hFOs from two normal hiPSC lines (U1M, male; U**2**)  Supplementary Table 2
Genes (187): IFITM3 C3orf52 SLC29A4 FSTL5 HLF CDKN1A GRIN2B TMCC2 PHYHIP UBA7 RTN4RL2 CNGA3 PACSIN1 SNPH CAMKV FCGRT PPP4R4 CLDN6 SLC2A3 GABRG3 SUSD4 RGS9 MARVELD1 EML6 PLEKHG6 MYH14 CACNG7 PRKCB HS6ST2 SYT1 FOXO4 CRHR2 KCNH4 OTUD7A SHISA6 PARVA COL2A1 PPP1R16B GABRB2 MYO5B GPR139 YAP1 C1QL1 CGREF1 DTX1 SCN1A CAMK4 FAM124A SGSM1 TMPRSS15 SUCLG2 JAKMIP1 SYNPR SLC24A2 PKP2 SLC4A8 GABRD PTGES TRIM7 PLCXD2 KCNJ9 CEBPB RGS7BP GLB1L2 NALF2 SLC7A14 DLGAP3 YBX2 PPP1R1A ERBB3 CRB1 TOX2 ELFN2 CYRIA B3GALT1 PLXNB3 DPP10 MEST GNG7 DLX1 EPHA8 KCNA3 TMEM74 SYTL1 KAZALD1 SLC40A1 CHRDL1 ITPKB ELL2 GRID1 ZNF385D MAN1A1 ALDH1A3 CCDC69 PAIP2B RELL2 RASGRF1 CEBPA WDR17 CACNG5 NRGN SYT13 SLC6A17 NALCN KIF5C KCNIP2 TEX15 RHOBTB1 SH3GL2 SSTR2 ALK KCNC1 DNAJC15 EPS8L1 TMEM63C PADI2 B3GNT8 BMP5 TMEM176A SNTB1 RASGRP2 NRG3 CEP15 CLCN4 ZMAT4 UNC5A KCNT2 AHR TSPO CACNG8 STOM PRKCG GPR176 PNMA2 COBL DLGAP2 PCP4L1 BEND4 IGSF21 B4GALNT1 RORB CCDC152 CEND1 NFKB1 KCNK5 F11R VWA5B2 KCNH3 C4orf50 ELF4 GNG4 RGS16 SLC8A2 SLC2A10 SLC35F2 IFITM2 PHF21B TMEM176B SEZ6L ELOVL2 UNC80 PAK3 RASD2 FRK TGFB1 UPP1 FOXN4 GPRC5C PARP14 UNC5D WWOX GABRB3 KCNB1 CGN DPF3 LYST GRIK4 CCDC80 GRHL1 SYTL5 C11orf87 GNAZ MATN2 CYP46A1 AGAP2 CRHR1 NRSN1

Column: 41398_2022_1898_MOESM3_ESM.xlsx-Shared_VPA_DEGs-VPA_organoid_DEGs_Cui_et_al_Microsystems_Nanoengineering_2020
Caption: ASD risk in humans, we generated hFOs from two normal hiPSC lines (U1M, male; U**2**)  Supplementary Table 2
Genes (731): B3GNT2 TMEM74 CLPB NCEH1 CREG1 AP1S3 LGI4 HSPA2 RABEP2 KLK10 TMEM117 TRAM1L1 RGS16 BEND4 PLCD1 ACOT2 FECH DDX5 CHRM4 ENPP5 ATP2A3 SLC40A1 EML2 ELF4 KLHL4 ADGRB2 ZNF85 WDR17 GPR3 DPP10 TLR5 PLCD3 CGREF1 EGLN3 AMOTL2 LTBP3 KCNJ3 DTNB B3GALT1 ENOSF1 WDR13 GMDS PRPF40B C11orf87 RGPD8 IL17RA SFMBT2 ZMYND10 GABBR1 S100B GRIN3B CETN3 TP53 FSTL5 UNC5D SLC16A13 HOATZ MAOA NFATC1 GMIP GRIK4 ZNF710 DXO CLDN6 EGFL8 TRIM22 SERF1B CLDN10 RAB3IP PPEF1 FAM124A BRD9 SLC4A11 GHDC PPARGC1A CYRIA CRB1 SLC35D4 OLFML2A MMP15 NMNAT3 NRDE2 TMEM231 PKD1L1 STC2 PRDM5 RGS7BP SVIP PADI2 SYTL1 KAT6B SPAG8 BCAS4 PLEKHG6 CTPS2 SMIM8 TEX15 VPS52 NRG3 GFOD1 ADCY6 NRTN UFC1 TMCC3 CREB3L1 NPTX2 CLSTN2 SCCPDH MAPK15 L3MBTL4 BDNF LRRK1 PLS1 JADE2 WWOX SLC45A1 STXBP5L PNPO PATZ1 RNASEL CNTRL DDX6 LRRC46 AKR1B1 COMT SYT13 PLCG2 OGDHL KAZALD1 ZNF215 AKAP1 VPS13A NALCN EPS8L1 KCNC3 PFKP DNAH12 GNG7 C1orf52 CISD1 GFRA3 NFS1 HEBP1 CDKN1A ABCA8 TMEM108 CHST9 STUM HLA-A VSNL1 RELL2 PLEKHG4 C4orf33 LRRC75B TUBA4A TBC1D2 AP5S1 NALF2 B9D2 SERTM1 SCML1 TRNP1 AVEN TPMT DLGAP3 UPP1 ZBTB7B MACROD1 FBN3 TMEM54 STOM CAMK1G LPIN1 STARD5 CFAP65 NETO1 STX3 GCA MCOLN1 TFEB ADM2 POMGNT2 GALNT18 NDST4 SLFN13 TTC39B CMTM8 FGFR4 PARP10 SLC8A2 DGAT2 FMNL1 PRKAA2 ASMTL GABRD PLEKHH3 SIRT4 PDK1 PTPN21 DLEC1 KCP UMAD1 CAMKK1 KCNC4 SLC39A11 NRSN1 TPPP3 WFS1 PALD1 TIFA PCSK1 RGS9BP DNALI1 COL5A3 NABP1 BMP8B MYH14 PLCL1 EBF4 ARHGAP45 SUDS3 NMRK1 ETNK2 CAMK4 GDPD2 TCEAL5 STX1A USH2A CNNM4 PLEKHG5 ABCD2 PRRT1 LAMB2 SYN2 KCNK3 PRKAR1B GNG4 SORL1 MPP7 DTNBP1 NFE2L3 EPHX3 COL1A1 NTPCR H2AJ HLA-C RHOF SLC16A3 SLC24A2 HLA-B DNAH5 ADAMTS5 C12orf75 COL4A1 PRKCG CDK2AP1 CNNM2 SEZ6L GTF2IRD2 TMEM176B UGDH ARTN KLHL35 AZIN2 GPRIN3 PLEKHA4 PPP1R3C GTF2IRD2B RFLNB GFPT2 RHOBTB1 CGN CHD3 PITPNM1 GLRX CAMKV ZNF582 PTPRU TBL2 RASGRP2 PLOD3 DEPDC7 PPAT PABPC1L2A GRID1 TP73 NPR2 PPP1R13L CEBPA PTPN3 ADAMTS15 VWA3A SCARB1 SLC35F2 HYCC1 GRIN2B COBL NCAM2 KCNK12 C11orf96 EDA PABPC1L2B KCNIP2 SLC2A3 MARCKS FAM234B ESRRG TIAM1 LDB2 CHRNA7 CRTAP ADPRH H1-0 ICAM5 PRKCB RBM3 EPOR EFR3A ARHGAP44 C1QL1 ARSK COL20A1 RBM43 RCBTB2 RBM5 SLITRK4 ZNF428 FBXO2 DRD2 AJUBA RNPEPL1 BLVRB SUSD4 EYA1 RERG HDIP1 CDR2 NIPAL3 ZNF837 EGFL7 HGSNAT MEST MBLAC2 GLCE SEC61A2 PXK TDRD7 DNAJC15 SYT7 SCG2 TAP1 SAT2 CCDC144A PRKRIP1 UBA7 DUOX1 SGSM1 B3GNT8 IL17D RASGEF1A ALDH1A3 LDAF1 C19orf81 MGAT5 TMEM255B ERO1B HYI ALPL KLLN CRACR2B UBE2E2 ELOVL2 PLP1 ATP1A2 SLC67A1 RPS6KA2 BMP5 KHK LAMA2 TSPAN33 BACC1 CCND1 CYB5R4 CNTNAP5 ZNF784 SH3TC2 CCDC152 CYP2U1 BNIP3 SIX5 EML4 IPMK DLGAP2 CDC42EP2 TRADD YPEL4 NXPE3 CCNO IL16 PMP22 FOXN4 C3orf52 CRIP1 RORB SLC22A5 CCNB3 CCNL2 CCDC69 GREM2 CARMIL1 H2AC6 RGS4 H6PD FBLN2 HLF NRGN TSPO BMAL1 PNPLA4 HERC5 PPFIA4 GRHL1 FKBP9 GPX3 C17orf107 SMARCA2 TMEM255A BLVRA KCNH3 SYTL5 BRI3BP REEP6 GPER1 TMEM102 SNTB1 STARD13 PLEKHH2 TDRD6 DRC1 PRKCQ PLD1 PCP4L1 GAMT CD82 ITGB3 PRDM11 SLC16A7 EFNA3 ABTB2 CHRDL1 PGAP3 ACSF2 MSANTD4 F2R PHF10 TEAD2 DDX3X RPP25 RASGRF1 IL5RA RAB3B MISP3 CFAP126 CCDC88B GPR35 FRMPD3 WDR72 C11orf68 MOXD1 CDH22 KCNS3 NQO2 PTGES TENM1 DNAAF1 EEF1A1 KIAA0319 SCARA3 IQSEC2 ITPKB PROB1 HCFC1R1 ZFX EGFLAM FADS2 KCNG1 ARL15 MYO6 TCERG1L UPF3A NXPH3 GABRB2 CHRFAM7A SPATA18 CACNG7 LYST PPP1R1A PPP1R14A GXYLT2 DISC1 CDHR2 HMOX1 AHR CAMK2G DNAH1 PPP2R5A MAN1A1 ELFN2 PHLDB3 CHRD CDH19 LRRC8B SRXN1 ATP8B3 MPZ SHPK CDH7 MPV17L2 PNMA2 LANCL2 MCMDC2 MAU2 EML6 CFAP90 ASPH TMEM205 SEMA6B TDG UNC5A LACTB MAGEL2 TMEM176A AGAP2 RHOJ DOCK6 PPP4R4 KCNH4 CUL7 TXNDC16 PBLD ATP10D MICU1 TMEM87A UNC80 ST3GAL3 OGT AGER GTF2I FNDC10 FKBP5 FAM43B ZDHHC14 SDHAF3 UNC93B1 PEPD SYPL2 SPAG4 CLN8 GRAMD1C MARVELD1 TGFB1 DIS3L NKD2 SH3BP2 RTN4RL2 PHYHIP LURAP1 SLC13A3 RAB29 CNGA3 SLC2A4 PSTPIP2 MELTF GTF3C6 TRAPPC5 CUEDC1 GABRG3 SGPP2 MFSD2A COL16A1 MARCKSL1 PGBD5 DDX17 DOC2A CALN1 CEND1 MPDU1 ABCG4 MKKS USE1 TP53I3 TCAF2 OSBPL3 LUZP2 SYT9 DAGLA MATN2 ZNF774 ESYT3 RNPEP SLC8B1 SLC48A1 HDAC1 CRABP2 IGSF21 IGDCC4 IRF5 PCDH10 STK17B DCAF4 XYLT1 GABRB3 GPR139 TXNDC15 NELL1 SLCO4C1 SPICE1 MPC1 ABCA1 THEMIS2 JAKMIP1 FAM149A STAT4 ARID5A DCPS CDIN1 CRHR1 PPARGC1B HAP1 MTFP1 MEPCE SEMA3E CD40 HAPLN4 RGS9 ABHD15 IFI30 ADCY5 TMEM63C F11R KDM4C PIK3CD C5 NPTN SCN1A GPR37 PHF19 EPHA8 ARHGAP24 LARP6 CFAP45 SPARC TACC1 LRFN4 SLC36A1 TK2 YBX2 SATB2 PACSIN1 SCPEP1 PMF1 ENKUR PARVA KLF15 STC1 ITIH5 EEFSEC GALNT14 IKZF4 PLPP2 STK32A SLC7A3 GLB1L2 SLC18A3 B4GALNT1 BEX5 C1orf115 CDYL2 AFAP1L1 BRPF3 PER2 KBTBD8 LRAT CADM4 PCNX2 KCNH1 HDAC7 SGF29 SMYD3 ZNF33B FAM181A DRC8 ELMOD1 ROPN1B HS6ST2 CACNG8 DNAH9 TOX2 SLC16A14 TJP3 ARL6 FAM110A ITM2A HAPLN3 ANKRD18A HDDC3 ZNF771 GPR176 MAST4 HPCA CDC14B MYD88 DPF3 SERPINI1 ARMCX1 SSTR2 KCNB1 EPC1 CCM2L SCN4A TNFSF9 PAIP2B ALDH16A1 ARHGAP18 MAP3K11 SYNPR RSPH1 NLRP1 SLCO4A1 NUMBL RAB11FIP5

Column: 41398_2022_1898_MOESM3_ESM.xlsx-Shared_VPA_DEGs-PsychENCODE_ASD_brain_DEGs_Gandal_et_al_Science_2018
Caption: ASD risk in humans, we generated hFOs from two normal hiPSC lines (U1M, male; U**2**)  Supplementary Table 2
Genes (145): PEPD CAMK2G EDA DHRS3 MCOLN1 KIF17 SLC8B1 DAGLA CUEDC1 TGFBR3 LACTB NLRP1 STAT4 HMOX1 MCL1 DNALI1 LDAF1 CD40 ESRRG KCNB1 CACNG7 LONRF3 TUBA4A PPP2R5A NRBP2 BTN3A1 MAPK15 UNC5A KCNS3 SLC4A8 STXBP5L PRKCB CILP2 TMEM176A PARP10 ACSF2 C1QL1 STK17B RGS4 LARP6 RAB39A FLNA SEMA4C TJP3 ASH2L GPR158 RELL2 ERBB3 ARHGAP44 KCNC3 ITM2A BLVRA HAPLN4 PHF21B ITGB3 RASGRF1 PLCD1 MMP14 TARBP1 GABRB3 CDHR3 UPP1 GLCE ARL6 SLC2A4 FKBP10 PPARGC1A PLP1 TAP1 GPR176 ZNF487 LUZP2 SLC25A4 ZCCHC2 CADM1 NFATC1 ABCG4 VSNL1 SLC10A4 PARP14 CHD3 LRRC8B TLN1 SNAP25 RIMKLA CAMK4 SH3TC2 SCN1A FOXJ1 SAP30L IGDCC4 MPV17L SLC15A3 ERBB2 HLA-B STX3 PRKAR1B HERC5 SLC45A1 GPR37 SFMBT2 GREM2 CDKN1A NXPH3 PCSK1 BLVRB FAM81A GABRB2 SGSH GJC2 CYFIP1 CLCN4 GTF3C6 MATN2 HAP1 VIM HDAC1 ARHGAP18 YAP1 DPP10 ABCA1 GPRIN3 CYB5R4 MAP6D1 TMEM255A NAPG EGFL7 PLTP CHML GABRD SLC36A1 NABP1 STK32A UNC93B1 TMEM176B IGSF21 SYT13 PLEKHA4 UGDH TXNDC16 SLC24A2 RHOBTB1 LPIN1 ITIH5 GFPT2

Column: 41398_2022_1898_MOESM3_ESM.xlsx-Shared_VPA_DEGs-SFARI_ASD_genes
Caption: ASD risk in humans, we generated hFOs from two normal hiPSC lines (U1M, male; U**2**)  Supplementary Table 2
Genes (83): RORB STX1A ACTN4 DAGLA ALDH1A3 DLGAP2 SGSH OTUD7A SLC24A2 MACROD2 SATB2 GRID1 CAMK4 GABRB3 PDK2 SLC45A1 SYT1 FRK ITGB3 ELOVL2 KCNS3 ADRB2 CUL7 MAGEL2 PRKAR1B HLA-A PRKCB AGAP2 CNTNAP5 DPYD SNAP25 GTF2I SCN4A NAALADL2 CHRNA7 SYN1 SNTG2 DDX3X FBN1 HLA-B DPP10 GABRG3 UNC80 MAOA SLC7A5 CDH22 WWOX CADM1 CYFIP1 SYN2 GRIN2B GRIK5 PCDH10 CACNA1G KCNB1 KIF5C KCNC1 CLCN4 PER2 DISC1 RAB11FIP5 ADCY5 RPS6KA2 TCF20 SMARCA2 DLGAP3 SCN1A USH2A IQSEC2 KHDRBS2 GNB1L DRD2 KDM4C CLN8 NFE2L3 ZNF774 CHD3 GALNT14 SLC29A4 GPR37 EFR3A GRIK4 SLC7A3
